Paper: PMC1173085
Gene lists read by software from the paper's tables and supplementary files (Rummagene). Names were converted to human gene symbols, whatever the organism studied; row order is not kept.

Column: 1471-2105-6-128-S2.xls-Table_3-Unnamed_2
Caption: increasing FDR. The estimated FDR was zero down to a delta of 0.6, where **2**  Additional File 2Selected differentially expressed genes between normal and lung adenocarcinoma patient samples (Genes selected based on quality-unadjusted model with delta = 1.1)  Click here for file
Genes (20): COX7A1, TNNC1, P2RY14, GRK5, GPC3, ANOS1, LMO2, AGER, EMP2, CFD, FHL1, ADARB1, VWF, EDNRB, FABP4, PECAM1, ADH1B, CLEC3B, AOC3, FGR

Column: 1471-2105-6-128-S1.xls-Table_2-Unnamed_2
Caption: and quality-unadjusted models, respectively, with genes ordered based on their z statistic values [see **Additional files 1**]  Additional File 1Selected differentially expressed genes between normal and lung adenocarcinoma patient samples (Genes selected based on quality-adjusted model with delta = 1.1)  Click here for file
Genes (27): CLEC3B, EDNRB, CFD, AOC3, VWF, GPX3, FABP4, LMO2, GPC3, ANOS1, SPARCL1, GRK5, KLF9, COX7A1, TEK, FGR, TNNC1, ADARB1, AGER, ADH1B, TGFBR2, P2RY14, PECAM1, FHL1, EMP2, SPOCK2, GYPC
